Gene lists read by software from the paper's tables and supplementary files (Rummagene). Names were converted to human gene symbols, whatever the organism studied; row order is not kept.

Genes (10): F8, F9, F5, F11, ATP5PF, F2, F7, F12, F3, F10
Column: fonc-14-1456297.nxml-Table_1-Patient_no; fonc-14-1456297.nxml-Table_2-Patient_No

Paper: PMC11473265
